Paper: PMC7437177 (part 1 of 5)
Source: Rummagene, which extracts columns of genes from supplementary tables. Genes are given as human symbols even where the study used another organism, and not in the table's order.

Column: 40478_2020_1021_MOESM11_ESM.xlsx-Sheet1-Human_Gene
Caption: for those that do not cause any intrinsic toxicity with ubiquitous expression (Additional file **11**)  Additional file 11: Table S1: List of candidate genes and their respective Drosophila homologs used for RNAi screen
Genes (12): DAZ1 ELAVL2 HNRNPA1 HNRNPA2B1 HNRNPAB HNRNPC HNRNPK HNRNPL HNRNPM HNRNPUL1 NONO PTBP1

Column: 40478_2020_1021_MOESM4_ESM.xlsx-MATR3_K562-Nearest_Ensembl
Caption: The previously published [3**4**]  Additional file 4: Table S2. Annotated list of enriched peaks from MATR3 and hnRNPM eCLIP (ENCODE) in K562 and HepG2 cells
Genes (1265): AARSD1 AATF ABCB7 ABHD17A ABL1 ABL2 ABO ACAT1 ACAT2 ACBD6 ACER3 ACIN1 ACRV1 ACSF3 ACSL3 ACSM1 ACTG2 ACVR1 ADAM17 ADAMTS14 ADGRB3 ADGRF3 ADIPOR2 ADNP2 AFDN AFF4 AFG2A AGAP3 AGFG1 AGO1 AGO3 AGTRAP AHCYL2 AHDC1 AIG1 AKAP11 AKAP19 AKAP9 AKIRIN2 ALAS2 ALDH1A2 ALDH1L2 ALG13 AMBRA1 AMDHD2 ANK1 ANKLE2 ANKRD11 ANKRD12 ANKRD17 ANKRD28 ANKRD53 ANKRD60 ANKRD61 ANO10 ANTXR2 ANXA11 ANXA5 AP1AR AP2B1 AP3M1 APAF1 APOL2 APTX ARFGAP2 ARFGEF1 ARFIP1 ARFIP2 ARHGAP12 ARHGAP17 ARHGAP21 ARHGAP6 ARHGEF1 ARHGEF12 ARHGEF18 ARID1A ARID4A ARL15 ARL8B ARMC8 ARTN ARV1 ARVCF ASAH2 ASPH ASPM ASXL1 ATF5 ATF6 ATF7IP ATF7IP2 ATG12 ATG16L2 ATG4C ATG7 ATL2 ATP11B ATP13A3 ATP1B3 ATP6V0B ATP6V0C ATP6V1B2 ATP7B ATXN7L1 AUH AZI2 AZIN1 B3GALT1 B3GALT2 B3GAT3 BAG4 BAZ2A BCAT1 BCCIP BCL2L11 BCL6 BEND2 BET1L BIRC2 BKGD BLM BLTP1 BMPR1A BMS1 BRAF BRCC3 BRD7 BRF1 BSDC1 BTAF1 BTBD7 BUB1 BUD23 C14orf119 C1GALT1 C1orf146 C8orf88 C9orf43 CA8 CAMKK2 CAMKMT CAMSAP1 CAMTA1 CAPRIN1 CAPZA1 CAPZA2 CARD11 CARTPT CASP2 CAVIN2 CBLB CCDC14 CCDC6 CCDC66 CCDC77 CCDC8 CCDC83 CCN4 CCNB2 CCNI CCNI2 CCNT2 CCNY CCSAP CCT7 CD46 CD55 CD58 CD99L2 CDC14A CDC42 CDC42BPA CDC42SE2 CDC45 CDC7 CDCA2 CDH18 CDK13 CDK5R1 CDK6 CDK8 CDKAL1 CDKL4 CDYL CEBPD CELF1 CEMP1 CENPA CENPE CENPK CEP120 CEP135 CEP152 CEP192 CEP350 CEP43 CEP70 CERT1 CHCHD3 CHD1L CHD3 CHD9 CHEK1 CHRNA2 CHSY1 CIT CKAP5 CKB CLASP2 CLCC1 CLCN1 CLCN3 CLDN5 CLEC18B CLIC2 CLTCL1 CMC1 CMC2 CMIP CMPK1 CNOT2 CNOT3 CNOT4 CNOT7 CNP CNTF COA1 COG2 COG7 COPB2 COPS7B CORO1C COX18 COX6C CPAP CPEB2 CPED1 CPLX4 CPQ CR1L CRAMP1 CREB3L2 CRIPT CRISPLD2 CRY1 CTAG2 CTAGE9 CTNNB1 CTNND1 CUL1 CUL3 CUL5 CUX1 CWC22 CYB561A3 CYBRD1 CYP51A1 DAP DBNL DCP2 DCTN4 DDC DDHD1 DEK DENND1A DENND1B DENND4A DGCR8 DHRS2 DHX35 DIAPH1 DIDO1 DIP2B DIS3 DLD DLG1 DLG5 DLGAP4 DMRTA2 DMTF1 DMXL1 DMXL2 DNAH14 DNAJB4 DNAJC25 DNAJC6 DNAJC8 DNHD1 DNMT3B DNTTIP2 DPY19L1 DRC1 DROSHA DSN1 DTNBP1 DTYMK DUS4L DUSP7 DYNC1H1 DYNC2I1 DYRK1A DYSF E2F3 ECHDC1 ECHDC2 ECPAS ECT2 EDEM1 EEF1AKMT3 EGFL8 EGLN1 EHMT1 EID3 EIF1AX EIF2AK1 EIF2S3 EIF3E EIF4G1 EIF5A ELAPOR2 ELF2 ELK3 ELOVL6 ELP3 EMILIN2 ENOSF1 ENPP3 EPC2 EPRS1 EPS15 ERI1 ERI2 ESYT2 ETNK1 EVI5 EXO1 EXT2 EYA3 EZH2 FAF1 FAF2 FAM120AOS FAM120C FAM133B FAM13A FAM168B FAM177A1 FAM178B FAM184A FAM193A FAM229A FAM8A1 FANCD2OS FANCI FANCL FARP2 FARSB FASTKD5 FBXL4 FBXO11 FBXO4 FBXO42 FBXO8 FDFT1 FEM1C FGF13 FGF16 FGF7 FIGNL1 FILIP1L FKBP11 FLNC FLOT2 FLRT1 FLVCR1 FNDC3A FNDC3B FNIP1 FNTA FOXJ3 FOXK2 FOXN2 FRRS1 FRZB FSAF1 FUBP3 G2E3 GAB2 GAB3 GABRE GALK2 GALNT11 GALNT2 GALNT5 GARS1 GATAD2A GDA GDI2 GDNF GDPD2 GIGYF2 GINS2 GJD4 GLDN GLG1 GLMN GLRX3 GLS GMCL1 GNAQ GNAS GNB1 GNL2 GOSR1 GOT1 GP5 GPBP1 GPCPD1 GPHRA GPR101 GPR18 GPR22 GPR52 GPR88 GPSM2 GRAP2 GRB10 GRB2 GRHPR GRSF1 GSE1 GSG1L GSK3B GSR GTPBP10 GTPBP2 GTPBP4 GTSE1 GTSF1L GUCA2A GYPC HACE1 HADH HADHB HAPLN3 HAPSTR1 HBP1 HBS1L HCLS1 HDDC2 HDLBP HEBP2 HENMT1 HEPACAM2 HERC2 HIVEP1 HJURP HMBOX1 HNRNPLL HNRNPR HPCAL1 HSF2 HUS1B HYCC1 ICA1 IFI30 IGHMBP2 IGLON5 IL12RB2 IL23A IMMP1L IMMP2L IMPG2 INIP INTS1 INTS7 INVS IP6K1 IPO11 IQCB1 IRAK1 ITGAV ITGB1 JADE1 JAK2 JMJD1C JPT2 KANSL1 KANSL3 KCND1 KCNJ14 KCNJ16 KCNMB4 KCNS2 KCTD10 KCTD3 KDM6A KEL KIAA0232 KIAA0319L KIAA1614 KIDINS220 KIF13A KIF2A KIF5B KIF9 KIFC3 KLHDC10 KLHDC4 KLHL26 KLHL32 KMT2A KMT2C KMT2E KRIT1 KRR1 LARP4B LARS1 LARS2 LAS1L LCORL LDLR LEMD3 LENG8 LEPR LEPROT LETMD1 LGALS9 LIMS1 LIX1 LMBR1 LNPK LPIN2 LRBA LRIF1 LRIG2 LRP12 LRPPRC LRRC17 LRRC41 LRRC70 LRRC8B LRRN3 LRTM2 LSM14A LSS LTN1 LUC7L2 LYPLA1 MACF1 MAFG MAGEC1 MAGI3 MAN2A1 MANBA MAP1B MAP3K4 MAP3K7 MAP4K3 MAPK1 MAPK6 MAPK8 MAPKAPK2 MARCHF3 MARCHF7 MARCHF8 MARK2 MARK3 MASTL MATCAP2 MBNL1 MBNL2 MBOAT2 MECP2 MED10 MED13 MED13L MED15 MED6 MEMO1 METAP1D METAP2 METTL21C METTL4 METTL9 MEX3B MIA3 MICA MIER1 MIER3 MKLN1 MLLT10 MMP15 MMS22L MND1 MOB1B MON2 MORF4L2 MOV10 MPC2 MPP1 MPZL1 MRC2 MRM3 MROH8 MRPL19 MRPS22 MRPS28 MRPS5 MRPS6 MSANTD1 MSI2 MSRB3 MTERF2 MTG1 MTM1 MTMR4 MTPN MTSS2 MTX2 MUC4 MXD1 MYADM MYB MYH10 MYO1A MYO1D MZF1 N4BP1 NAA11 NAA35 NAB1 NACA NADK NADK2 NAP1L1 NBAS NBPF1 NBPF4 NCAPG2 NCKAP1 NCOA1 NCOA3 NDEL1 NDUFA10 NDUFA3 NDUFA5 NDUFAF6 NDUFC1 NDUFS4 NECAP1 NECTIN2 NEK1 NEK7 NELFA NET1 NEU3 NF1 NFATC1 NFATC3 NGLY1 NHSL3 NIBAN1 NIPA2 NIPBL NLRC4 NLRP1 NME7 NOAZFP NOL10 NOSTRIN NPIPA7 NPLOC4 NR3C1 NRDC NSD2 NSL1 NSMCE2 NSUN6 NUP214 NUP35 NUP54 NUSAP1 NUTM2B NXPH3 OCA2 OGFOD1 OLA1 OMD OPA1 OR10D3 OR2B6 OR2W3 OR4F16 OR4F29 OR51B4 OR51B6 OR51I1 OR51I2 OR51M1 OR51Q1 OR52D1 ORC4 ORC5 OSBPL3 OSBPL8 OSBPL9 OSER1 OTUD5 PA2G4 PACRGL PAFAH1B1 PAIP1 PAK2 PAPSS1 PAQR3 PBK PCCA PCCB PCM1 PCMTD1 PCSK9 PDAP1 PDCD10 PDCD6IP PDE3B PDE8A PDHX PDK1 PDS5A PEAK1 PGBD1 PGM3 PHF1 PHF14 PHF20 PHF20L1 PHKB PHTF1 PHYKPL PI4KA PIAS1 PICALM PIGG PIGN PIGV PIK3CA PIK3CB PIKFYVE PIP4K2A PKIB PKP4 PLA2G12B PLA2G4C PLCL1 PLEKHA5 PLEKHB2 PLEKHF2 PLXNC1 POC5 POFUT2 POLE POLE2 POM121 POM121C POMT1 POMZP3 PPA2 PPARD PPIG PPIL4 PPM1A PPP1R12A PPP1R12B PPP1R12C PPP1R13L PPP1R14C PPP2R1B PPP2R2A PPP2R5A PPP2R5C PPP2R5E PPP3R1 PPP4R1 PPP6R3 PRAM1 PRDX6 PRELID2 PRKAR1B PRKAR2B PRKCB PRKCQ PROS1 PRP4K PRRC1 PRRC2C PRSS16 PSAP PSMA1 PSMB1 PSMB2 PSMC2 PSMD13 PSMD3 PSMD5 PSMD6 PSME4 PSPC1 PTBP2 PTBP3 PTGER1 PTK2 PTPN1 PTPN18 PTPRA PTPRF PTRHD1 PTTG1IP PUM1 PUM2 PURG PXDNL PYM1 QARS1 QKI QSER1 QTGAL R3HCC1L R3HDM1 RAB1A RAB27A RAB2A RAB33A RAB3GAP2 RAB4A RAB6A RAB7A RAB8B RABGAP1 RABGAP1L RABGEF1 RAD23B RAD51AP1 RAD51B RALA RALGAPB RANBP9 RAP1A RAPGEF6 RASA2 RB1CC1 RBBP5 RBFOX1 RBFOX2 RBM14 RBM20 RBM26 RBM33 RBM34 RBM41 RBM4B RBM6 RBMX RBPJ RC3H1 RCE1 RCOR1 RCOR3 REEP5 RFC3 RFFL RFX7 RGS5 RHEB RHOA RIC1 RICTOR RIOK2 RNF11 RNF114 RNF146 RNF19A RNF2 RNF217 RNF24 RNF32 RNF38 RNF4 RNPEP ROCK1 ROCK2 ROR2 RPAP2 RPAP3 RPE RPRD1A RPRD1B RPS15 RPS17 RPS6KB1 RPS6KC1 RRAGC RREB1 RSF1 RSKR RSRC1 RTN4 RUMY4 RUNX2 RYBP S100PBP SACK1D SAMD4B SAMD5 SAMSN1 SAR1A SART3 SASS6 SBF1 SCAF11 SCAF8 SCAI SCARB1 SCART1 SCCPDH SCD SCD5 SCG5 SCGB3A1 SCLT1 SCMH1 SCML2 SDHAF4 SEC24D SEC63 SEH1L SEL1L3 SELENOF SEMA4B SEPTIN2 SERPINB6 SETD1A SETD2 SETD4 SETD5 SEZ6L SF3B4 SFSWAP SFT2D3 SGMS1 SGO2 SH2B2 SH2B3 SH3BGRL3 SH3GL1 SH3GL3 SHH SHPRH SIK3 SIL1 SIRT6 SIRT7 SKI SKP1 SKP2 SLAIN2 SLC12A4 SLC25A17 SLC25A24 SLC25A37 SLC25A40 SLC25A44 SLC2A13 SLC30A6 SLC30A7 SLC38A1 SLC39A11 SLC43A1 SLC71A1 SLC75A1 SLC7A11 SLC9D1 SLIT1 SMAD2 SMAP2 SMC6 SMCHD1 SMG7 SMIM26 SMURF1 SMYD3 SND1 SNX13 SNX14 SNX27 SNX9 SORT1 SOS1 SPAST SPATA9 SPC25 SPCS2 SPOPL SPPL2A SPPL2B SPRED1 SPRN SPRY3 SQLE SREBF2 SRP9 SRPK1 SS18 SS18L1 SSBP3 ST3GAL2 ST6GAL1 ST8SIA6 STAM STARD8 STK17A STK3 STOML3 STRBP STRIP2 STT3B STX17 STX19 STX2 STXBP2 STXBP4 SUCLG1 SUCO SUPT6H SUPV3L1 SUSD1 SUV39H2 SVOPL SYNJ2 TAB3 TAF1 TAF3 TAF4B TAF9B TAL1 TAOK1 TARBP1 TAS2R3 TAS2R4 TAS2R43 TASP1 TATDN2 TBC1D31 TBC1D5 TBL1XR1 TCAF1 TCEA1 TCERG1 TCF12 TCF4 TENT2 TENT4A TEX261 TFG TFPI TFR2 TGOLN2 THEM4 THOC2 THUMPD2 TJP1 TLCD4-RWDD3 TLK1 TLK2 TLL2 TM6SF1 TMEM131 TMEM135 TMEM14B TMEM161B TMEM164 TMEM165 TMEM167A TMEM200B TMEM217 TMEM242 TMEM245 TMEM263 TMEM38B TMEM39A TMEM50B TMF1 TMOD1 TMPPE TNFAIP8 TNKS TNPO3 TNRC6A TOM1L1 TOP2B TOPBP1 TP53BP2 TPD52L1 TPGS2 TPP2 TPST2 TRA2B TRAF3 TRAF5 TRAK1 TRAPPC10 TRAPPC11 TRAPPC2 TRIM24 TRIM33 TRIM44 TRIM58 TRIP12 TRMT11 TRMT5 TRPC4AP TRPC7 TRPM4 TRPS1 TRPT1 TSC22D2 TSC22D4 TSFM TSPYL6 TSSK3 TTC13 TTC17 TTC28 TTC39A TUBB TWSG1 U2AF2 UBA1 UBA6 UBAC1 UBE2D2 UBE2E3 UBE2H UBE2K UBE2L3 UBE2Q2 UBE3A UBE3D UBE4B UBP1 UBR2 UBR4 UCHL5 UCK2 UFD1 UFL1 UFSP1 UGCG UGGT2 UPF2 UQCC1 URI1 USP24 USP36 USP37 USP47 USP48 USP6NL UVSSA VAMP2 VAPA VAPB VBP1 VCL VEZT VKORC1L1 VPS13B VPS26C VPS54 VRK1 VWA8 VWDE WAC WARS1 WASL WDR20 WDR27 WDR4 WDSUB1 WIPF3 WIPI2 WNT11 WNT16 WTAP XPO7 XPR1 XRCC3 XRN1 XRRA1 XXYLT1 XYLB YARS2 YEATS2 YIPF6 YTHDC2 ZAP70 ZBED6 ZBTB35 ZC2HC1B ZC3H14 ZC3HAV1 ZCCHC7 ZDHHC14 ZDHHC7 ZFAND3 ZFPM2 ZFR ZFTRAF1 ZFX ZKSCAN5 ZMIZ1 ZMYM4 ZNF10 ZNF121 ZNF124 ZNF140 ZNF182 ZNF189 ZNF24 ZNF275 ZNF280B ZNF282 ZNF283 ZNF292 ZNF296 ZNF326 ZNF430 ZNF445 ZNF451 ZNF496 ZNF518A ZNF552 ZNF577 ZNF609 ZNF618 ZNF621 ZNF644 ZNF655 ZNF680 ZNF706 ZNF74 ZNF746 ZNF750 ZNF777 ZNF780A ZNF782 ZNF800 ZNRF1 ZRANB1 ZRANB2 ZRANB3 ZSCAN5A ZSWIM7 ZWILCH ZZZ3

Column: 40478_2020_1021_MOESM4_ESM.xlsx-MATR3_K562-Gene_Name
Caption: The previously published [3**4**]  Additional file 4: Table S2. Annotated list of enriched peaks from MATR3 and hnRNPM eCLIP (ENCODE) in K562 and HepG2 cells
Genes (1261): AARSD1 AATF ABCB7 ABHD17A ABL1 ABL2 ABO ACAT1 ACAT2 ACBD6 ACER3 ACIN1 ACRV1 ACSF3 ACSL3 ACSM1 ACTG2 ACVR1 ADAM17 ADAMTS14 ADGRB3 ADGRF3 ADIPOR2 ADNP2 AFDN AFF4 AFG2A AGAP3 AGFG1 AGO1 AGO3 AGTRAP AHCYL2 AHDC1 AIG1 AKAP11 AKAP19 AKAP9 AKIRIN2 ALAS2 ALDH1A2 ALDH1L2 ALG13 AMBRA1 AMDHD2 ANK1 ANKLE2 ANKRD11 ANKRD12 ANKRD17 ANKRD28 ANKRD53 ANKRD60 ANKRD61 ANO10 ANTXR2 ANXA11 ANXA5 AP1AR AP2B1 AP3M1 APAF1 APOL2 APTX ARFGAP2 ARFGEF1 ARFIP1 ARFIP2 ARHGAP12 ARHGAP17 ARHGAP21 ARHGAP6 ARHGEF1 ARHGEF12 ARHGEF18 ARID1A ARID4A ARL15 ARL8B ARMC8 ARTN ARV1 ARVCF ASAH2 ASPH ASPM ASXL1 ATF5 ATF6 ATF7IP ATF7IP2 ATG12 ATG16L2 ATG4C ATG7 ATL2 ATP11B ATP13A3 ATP1B3 ATP6V0B ATP6V0C ATP6V1B2 ATP7B ATXN7L1 AUH AZI2 AZIN1 B3GALT1 B3GALT2 B3GAT3 BAG4 BAGE BAZ2A BCAT1 BCCIP BCL2L11 BCL6 BEND2 BET1L BIRC2 BKGD BLM BLTP1 BMPR1A BMS1 BRAF BRCC3 BRD7 BRF1 BSDC1 BTAF1 BTBD7 BUB1 BUD23 C14orf119 C1GALT1 C1orf146 C8orf88 C9orf43 CA8 CAMKK2 CAMKMT CAMSAP1 CAMTA1 CAPRIN1 CAPZA1 CAPZA2 CARD11 CARTPT CASP2 CAVIN2 CBLB CCDC14 CCDC6 CCDC66 CCDC77 CCDC8 CCDC83 CCN4 CCNB2 CCNI CCNI2 CCNT2 CCNY CCSAP CCT7 CD46 CD55 CD58 CD99L2 CDC14A CDC42 CDC42BPA CDC42SE2 CDC45 CDC7 CDCA2 CDH18 CDK13 CDK5R1 CDK6 CDK8 CDKAL1 CDKL4 CDYL CEBPD CELF1 CEMP1 CENPA CENPE CENPK CEP120 CEP135 CEP152 CEP192 CEP350 CEP43 CEP70 CERT1 CHCHD3 CHD1L CHD3 CHD9 CHEK1 CHRNA2 CHSY1 CIT CKAP5 CKB CLASP2 CLCC1 CLCN1 CLCN3 CLDN5 CLEC18B CLIC2 CLTCL1 CMC1 CMC2 CMIP CMPK1 CNOT2 CNOT3 CNOT4 CNOT7 CNP CNTF COA1 COG2 COG7 COPB2 COPS7B CORO1C COX18 COX6C CPAP CPEB2 CPED1 CPLX4 CPQ CR1L CRAMP1 CREB3L2 CRIPT CRISPLD2 CRY1 CTAG2 CTAGE9 CTNNB1 CTNND1 CUL1 CUL3 CUL5 CUX1 CWC22 CYB561A3 CYBRD1 CYP51A1 DAP DBNL DCP2 DCTN4 DDC DDHD1 DEK DENND1A DENND1B DENND4A DGCR8 DHRS2 DHX35 DIAPH1 DIDO1 DIP2B DIS3 DLD DLG1 DLG5 DLGAP4 DMRTA2 DMTF1 DMXL1 DMXL2 DNAH14 DNAJB4 DNAJC25 DNAJC6 DNAJC8 DNHD1 DNMT3B DNTTIP2 DPY19L1 DRC1 DROSHA DSN1 DTNBP1 DTYMK DUS4L DUSP7 DYNC1H1 DYNC2I1 DYRK1A DYSF E2F3 ECHDC1 ECHDC2 ECPAS ECT2 EDEM1 EEF1AKMT3 EGFL8 EGLN1 EHMT1 EID3 EIF1AX EIF2AK1 EIF2S3 EIF3E EIF4G1 EIF5A ELAPOR2 ELF2 ELK3 ELOVL6 ELP3 EMILIN2 ENOSF1 ENPP3 EPC2 EPRS1 EPS15 ERI1 ERI2 ESYT2 ETNK1 EVI5 EXO1 EXT2 EYA3 EZH2 FAF1 FAF2 FAM120AOS FAM120C FAM133B FAM13A FAM168B FAM177A1 FAM178B FAM184A FAM193A FAM229A FAM8A1 FANCD2OS FANCI FANCL FARP2 FARSB FASTKD5 FBXL4 FBXO11 FBXO4 FBXO42 FBXO8 FDFT1 FEM1C FGF13 FGF16 FGF7 FIGNL1 FILIP1L FKBP11 FLNC FLOT2 FLRT1 FLVCR1 FNDC3A FNDC3B FNIP1 FNTA FOXJ3 FOXK2 FOXN2 FRRS1 FRZB FSAF1 FUBP3 G2E3 GAB2 GAB3 GABRE GALK2 GALNT11 GALNT2 GALNT5 GATAD2A GDA GDI2 GDNF GDPD2 GIGYF2 GINS2 GJD4 GLDN GLG1 GLMN GLRX3 GLS GMCL1 GNAQ GNAS GNB1 GNL2 GOSR1 GOT1 GP5 GPBP1 GPCPD1 GPHRA GPR101 GPR18 GPR21 GPR22 GPR52 GPR88 GPSM2 GRAP2 GRB10 GRB2 GRHPR GRSF1 GSE1 GSG1L GSK3B GSR GTPBP10 GTPBP2 GTPBP4 GTSE1 GTSF1L GUCA2A GYPC HACE1 HADH HADHB HAPLN3 HAPSTR1 HBP1 HBS1L HCLS1 HDDC2 HDLBP HEBP2 HENMT1 HEPACAM2 HERC2 HIVEP1 HJURP HMBOX1 HNRNPLL HNRNPR HPCAL1 HSF2 HUS1B HYCC1 ICA1 IFI30 IGHMBP2 IGLON5 IL12RB2 IL23A IMMP1L IMMP2L IMPG2 INIP INTS1 INTS7 INVS IP6K1 IPO11 IQCB1 IRAK1 ITGAV ITGB1 JADE1 JAK2 JMJD1C JPT2 KANSL1 KANSL3 KCND1 KCNJ14 KCNJ16 KCNMB4 KCNS2 KCTD10 KCTD3 KDM6A KEL KIAA0232 KIAA0319L KIAA1614 KIDINS220 KIF13A KIF2A KIF5B KIF9 KIFC3 KLHDC10 KLHDC4 KLHL26 KLHL32 KMT2A KMT2C KMT2E KRIT1 KRR1 LARP4B LARS1 LARS2 LAS1L LCORL LDLR LEMD3 LENG8 LEPR LEPROT LETMD1 LGALS9 LIMS1 LIX1 LMBR1 LNPK LPIN2 LRBA LRIF1 LRIG2 LRP12 LRPPRC LRRC17 LRRC41 LRRC70 LRRC8B LRRN3 LRTM2 LSM14A LSS LTN1 LUC7L2 LYPLA1 MACF1 MAFG MAGEC1 MAGI3 MAN2A1 MANBA MAP1B MAP3K4 MAP3K7 MAP4K3 MAPK1 MAPK6 MAPK8 MAPKAPK2 MARK2 MARK3 MASTL MATCAP2 MBNL1 MBNL2 MBOAT2 MECP2 MED10 MED13 MED13L MED15 MED6 MEMO1 METAP1D METAP2 METTL21C METTL4 METTL9 MEX3B MIA3 MICA MIER1 MIER3 MKLN1 MLLT10 MMP15 MMS22L MND1 MOB1B MON2 MORF4L2 MOV10 MPC2 MPP1 MPZL1 MRC2 MRM3 MROH8 MRPL19 MRPS22 MRPS28 MRPS5 MRPS6 MSANTD1 MSI2 MSRB3 MTERF2 MTG1 MTM1 MTMR4 MTPN MTSS2 MTX2 MUC4 MXD1 MYADM MYB MYH10 MYO18A MYO1A MYO1D MZF1 N4BP1 NAA11 NAA35 NAB1 NACA NADK NADK2 NAP1L1 NBAS NBPF1 NBPF4 NCAPG2 NCKAP1 NCOA1 NCOA3 NDEL1 NDUFA10 NDUFA3 NDUFA5 NDUFAF6 NDUFC1 NDUFS4 NECAP1 NECTIN2 NEK1 NEK7 NELFA NET1 NEU3 NF1 NFATC1 NFATC3 NGLY1 NHSL3 NIBAN1 NIPA2 NIPBL NLRC4 NLRP1 NME7 NOAZFP NOL10 NOSTRIN NPIPA7 NPLOC4 NR3C1 NRDC NSD2 NSL1 NSMCE2 NSUN6 NUP214 NUP35 NUP54 NUSAP1 NUTM2B NXPH3 OCA2 OGFOD1 OLA1 OMD OPA1 OR10D3 OR2B6 OR2W3 OR4F16 OR4F29 OR51B4 OR51B6 OR51I1 OR51I2 OR51M1 OR51Q1 OR52D1 ORC4 ORC5 OSBPL3 OSBPL8 OSBPL9 OSER1 OTUD5 PA2G4 PACRGL PAFAH1B1 PAIP1 PAK2 PAPSS1 PAQR3 PBK PCCA PCCB PCM1 PCMTD1 PCSK9 PDAP1 PDCD10 PDCD6IP PDE3B PDE8A PDHX PDK1 PDS5A PEAK1 PGBD1 PGM3 PHF1 PHF14 PHF20 PHF20L1 PHKB PHTF1 PHYKPL PI4KA PIAS1 PICALM PIGG PIGN PIGV PIK3CA PIK3CB PIKFYVE PIP4K2A PKIB PKP4 PLA2G12B PLA2G4C PLCL1 PLEKHA5 PLEKHB2 PLEKHF2 PLXNC1 POC5 POFUT2 POLE POLE2 POM121 POM121C POMT1 POMZP3 PPA2 PPARD PPIG PPIL4 PPM1A PPP1R12A PPP1R12B PPP1R12C PPP1R13L PPP1R14C PPP2R1B PPP2R2A PPP2R5A PPP2R5C PPP2R5E PPP3R1 PPP4R1 PPP6R3 PRAM1 PRDX6 PRELID2 PRKAR1B PRKAR2B PRKCB PRKCQ PROS1 PRP4K PRRC1 PRRC2B PRRC2C PRSS16 PSAP PSMA1 PSMB1 PSMB2 PSMC2 PSMD13 PSMD3 PSMD5 PSMD6 PSME4 PSPC1 PTBP2 PTBP3 PTGER1 PTK2 PTPN1 PTPN18 PTPRA PTPRF PTRHD1 PTTG1IP PUM1 PUM2 PURG PXDNL PYM1 QKI QSER1 QTGAL R3HCC1L R3HDM1 RAB1A RAB27A RAB2A RAB33A RAB3GAP2 RAB4A RAB6A RAB7A RAB8B RABGAP1L RABGEF1 RAD23B RAD51AP1 RAD51B RALA RALGAPB RANBP9 RAP1A RAPGEF6 RASA2 RB1CC1 RBBP5 RBFOX1 RBFOX2 RBM14 RBM20 RBM26 RBM33 RBM34 RBM41 RBM4B RBM6 RBMX RBPJ RC3H1 RCE1 RCOR1 RCOR3 REEP5 RFC3 RFFL RFX7 RGS5 RHEB RHOA RIC1 RICTOR RIOK2 RNF11 RNF114 RNF146 RNF19A RNF2 RNF217 RNF24 RNF32 RNF38 RNF4 RNPEP ROCK1 ROCK2 ROR2 RPAP2 RPAP3 RPE RPRD1A RPRD1B RPS15 RPS17 RPS6KB1 RPS6KC1 RRAGC RREB1 RSF1 RSKR RSRC1 RTN4 RUMY4 RUNX2 RYBP S100PBP SACK1D SAMD4B SAMD5 SAMSN1 SAR1A SART3 SASS6 SBF1 SCAF11 SCAF8 SCAI SCARB1 SCART1 SCCPDH SCD SCD5 SCG5 SCGB3A1 SCLT1 SCMH1 SCML2 SDHAF4 SEC24D SEC63 SEH1L SEL1L3 SELENOF SEMA4B SERPINB6 SETD1A SETD2 SETD4 SETD5 SEZ6L SF3B4 SFSWAP SFT2D3 SGMS1 SGO2 SH2B2 SH2B3 SH3BGRL3 SH3GL1 SH3GL3 SHH SHPRH SIK3 SIL1 SIRT6 SIRT7 SKI SKP1 SKP2 SLAIN2 SLC12A4 SLC25A17 SLC25A24 SLC25A37 SLC25A40 SLC25A44 SLC2A13 SLC30A6 SLC30A7 SLC38A1 SLC39A11 SLC43A1 SLC71A1 SLC75A1 SLC7A11 SLC9D1 SLIT1 SMAD2 SMAP2 SMC6 SMCHD1 SMG7 SMIM26 SMURF1 SMYD3 SND1 SNX13 SNX14 SNX27 SNX9 SORT1 SOS1 SPAST SPATA9 SPC25 SPCS2 SPOPL SPPL2A SPPL2B SPRED1 SPRN SPRY3 SQLE SREBF2 SRP9 SRPK1 SS18 SS18L1 SSBP3 ST3GAL2 ST6GAL1 ST8SIA6 STAM STARD8 STK17A STK3 STOML3 STRBP STRIP2 STT3B STX17 STX19 STX2 STXBP2 STXBP4 SUCLG1 SUCO SUPT6H SUPV3L1 SUSD1 SUV39H2 SVOPL SYNJ2 TAB3 TAF1 TAF3 TAF4B TAF9B TAL1 TAOK1 TARBP1 TAS2R3 TAS2R4 TAS2R43 TASP1 TATDN2 TBC1D31 TBC1D5 TBL1XR1 TCAF1 TCEA1 TCERG1 TCF12 TCF4 TENT2 TENT4A TEX261 TFG TFPI TFR2 TGOLN2 THEM4 THOC2 THUMPD2 TJP1 TLCD4-RWDD3 TLK1 TLK2 TLL2 TM6SF1 TMEM131 TMEM135 TMEM14B TMEM161B TMEM164 TMEM165 TMEM167A TMEM200B TMEM217 TMEM242 TMEM245 TMEM263 TMEM38B TMEM39A TMEM50B TMF1 TMOD1 TMPPE TNFAIP8 TNKS TNPO3 TNRC6A TOM1L1 TOP2B TOPBP1 TP53BP2 TPD52L1 TPGS2 TPP2 TPST2 TRA2B TRAF3 TRAF5 TRAK1 TRAPPC10 TRAPPC11 TRAPPC2 TRIM24 TRIM33 TRIM44 TRIM58 TRIP12 TRMT11 TRMT5 TRPC4AP TRPC7 TRPM4 TRPS1 TRPT1 TSC22D2 TSC22D4 TSFM TSPYL6 TSSK3 TTC13 TTC17 TTC28 TTC39A TUBB TWSG1 U2AF2 UBA1 UBA6 UBAC1 UBE2D2 UBE2E3 UBE2H UBE2K UBE2L3 UBE2Q2 UBE3A UBE3D UBE4B UBP1 UBR2 UBR4 UCHL5 UCK2 UFD1 UFL1 UFSP1 UGCG UGGT2 UPF2 UQCC1 URI1 USP24 USP36 USP37 USP47 USP48 USP6NL VAMP2 VAPA VAPB VBP1 VCL VEZT VKORC1L1 VPS13B VPS26C VPS54 VRK1 VWA8 VWDE WAC WARS1 WASL WDR20 WDR27 WDR4 WDSUB1 WIPF3 WIPI2 WNT11 WNT16 WTAP XPO7 XPR1 XRCC3 XRN1 XRRA1 XXYLT1 XYLB YARS2 YEATS2 YIPF6 YTHDC2 ZAP70 ZBED6 ZBTB35 ZC2HC1B ZC3H14 ZC3HAV1 ZCCHC7 ZDHHC14 ZDHHC7 ZFAND3 ZFPM2 ZFR ZFTRAF1 ZFX ZKSCAN5 ZMIZ1 ZMYM4 ZNF10 ZNF121 ZNF124 ZNF140 ZNF182 ZNF189 ZNF24 ZNF275 ZNF280B ZNF282 ZNF283 ZNF292 ZNF296 ZNF326 ZNF430 ZNF445 ZNF451 ZNF496 ZNF518A ZNF552 ZNF577 ZNF609 ZNF618 ZNF621 ZNF644 ZNF655 ZNF680 ZNF706 ZNF74 ZNF746 ZNF750 ZNF777 ZNF780A ZNF782 ZNF800 ZNRF1 ZRANB1 ZRANB2 ZRANB3 ZSCAN5A ZSWIM7 ZWILCH ZZZ3
